Paper: PMC2771581
Source: Rummagene, which extracts columns of genes from supplementary tables. Genes are given as human symbols even where the study used another organism, and not in the table's order.

Column: v1.xml-Table_1-Gene_Name_HGNC
Genes (49): SLC39A8 SUB1 IL18 RHOH TRAPPC3 IGFBP4 NFKB1 CD53 TMEM87A ATR CD74 TNFAIP8 CD69 GPR183 CHEK1 DUSP11 CCL3 CDKN1B ID2 CDKN1A STAT2 DDB1 ATP6V0B STAT1 CD80 CXCL8 CDC14A CD38 TP53 CXCL10 HSP90B1 CCND2 CCNA2 ERCC8 TMBIM6 CCNI UBC MBD1 TMCO1 TAP1 PDCD2 CXCR4 BRPF1 TARS1 CITED2 KAT6B IFITM1 FCER2 CDC20
